Paper: PMC13772145
Gene lists read by software from the paper's tables and supplementary files (Rummagene). Names were converted to human gene symbols, whatever the organism studied; row order is not kept.

Column: v1.xml-Table-SIV-Gene_name
Genes (17): LGALS3BP C1QA TIMP1 F11 C4BPB LDHA SPARC SRGN C1QB CGA MSLN PPBP C1QC COL1A1 AFP AMBP PF4
